Paper: PMC2640357 (part 8 of 10)
Gene lists read by software from the paper's tables and supplementary files (Rummagene). Names were converted to human gene symbols, whatever the organism studied; row order is not kept.

Column: 1471-2105-10-42-S1.xls-Sheet1-stock
Genes (1916): FAM120A PRIMPOL JKAMP GBF1 PDCL3 PPA2 MKNK1 SNU13 UBE2D2 SUCLG1 TTC8 GIPC1 NOL7 MALSU1 SEC13 UXT RBM4 SLC4A1AP IMP3 LCE3D PRPSAP1 ABL1 EPS15 APH1A ZNF529 CRLF3 PIP4P1 DYNLL1 COX6B1 PI4KB SNUPN PRDX1 CCNQ MRPS22 UBE2NL PRPF18 PSMD2 RPS15 CCDC92 ZRANB2 CRADD COX7B ECHS1 LRRC28 KXD1 MED11 ITPRIP DPM2 CRELD2 TTLL5 PUDP QRICH1 YTHDF3 SMPD4 BIRC2 PROSER1 TMEM120A SDHA HNRNPA1 HSPA1A ATP13A1 RAB14 ECH1 EIF4B CD81 INPPL1 TRIM32 SERINC1 ADH5 CMPK1 COG2 SURF1 RAB21 SEC24B PPP2R5E MMS19 HSBP1 UBR2 CDK5RAP3 HADHB CUL1 CHMP1B SMIM19 B4GALT2 TAF7 KPNA3 DHX32 GRHPR RPL7 RPS16 C6orf62 ZDHHC7 RWDD4 HAUS4 ZDHHC6 SLC25A6 TMEM167A UNC50 PLOD3 ZNF627 MRPS14 HMGCL ANAPC15 STX18 ZNF213 ADRM1 ATP6V1G1 CCDC32 SND1 DOLK MRPL51 PWP1 NCOA4 CTDNEP1 RTL6 SMIM3 COX10 POGZ TAF6 TMEM50A NDUFS5 GOLGA4 MYD88 PMVK TBC1D14 NDUFB8 TMEM14A CRTC3 UROD SMDT1 SS18L2 PDCD7 RNH1 SEC11A DCAF12 ACOT13 EMC4 NISCH THAP8 NDUFB2 TUBB4B SNAPIN SCAP RGL2 FTH1 ERH OR1I1 MTPN NSF FBLIM1 TRIM26 STK36 GGA1 WWC3 PTTG1IP CHCHD3 TMEM167B CSK SDCBP UBAP1 YARS1 COPS7A ZNF644 MRTFB A2M LMBR1L UBR4 CLOCK EMC3 KATNA1 SEPTIN7 SRP54 RPL9 PIGP RPL26L1 SNX3 RNF103 SLC2A9 SCAMP2 COX6A1 RNF13 TDP2 MCU YIPF1 MTREX BLOC1S4 MRPL32 GPX1 DHX30 RPL36AL MEA1 NARS1 RPL11 SNRPB2 GPX4 ATP5F1C CAST TFB1M PUM2 SMAP2 TRIR CTDSP1 ISCA2 PFDN2 SMARCE1 TMEM184B NT5C1A CTSO HDHD5 COPB1 PHB2 RPS24 IMP4 TYW1 RBX1 HLA-E ZNF263 C1orf198 MDH1 C1orf52 NXT1 ERBIN SDHD PCBP1 ZNF615 SNRK ADD1 IFNGR1 YTHDF2 RAF1 YWHAH COX4I2 NEDD8 ALS2 NUP214 PPP1R13L MYH9 LDHA RPL5 LONP1 PPT1 SLC35A4 TPI1 TLNRD1 PSMD1 COX4I1 RGS19 PHAF1 NDUFAF5 RPS14 UTP6 TRIM21 FBXW4 UBQLN2 AASDH ATF4 UBXN2A SART1 ATP1B3 POLR1D GRAMD1A HEATR5B EIF4A1 HNRNPM HNRNPA2B1 SMNDC1 TOMM20 DCP1A COG6 CBY1 PSMG2 MYADM CHPF SAP130 TMTC4 UBP1 POLR3B PSMB7 CNBP MTCL2 DPP8 HDDC2 TM2D1 CLTA VPS29 GPS2 ZBTB4 STUB1 UBE4A CRLS1 PIP4K2C NAXE IGSF3 NOP10 ZSCAN29 FAM50A ISCU FBXO25 VPS16 PSME1 DNTTIP2 RRAGA USP40 C19orf53 KLHL18 C5orf15 CDK4 SNRNP70 EMC7 COA3 DIABLO DDB1 SLC27A1 LTA4H BRMS1 SUSD6 MAP3K11 VIM TOMM70 SLC35B3 PARP1 ZMIZ1 ZMPSTE24 TMEM69 MICU1 BAG3 MED19 DBI DACT3 DDX50 AKR1B1 ZRSR2 C2orf42 ACBD5 NSMCE2 NDUFA13 FBXO21 MTPAP GLO1 TARBP2 AGTRAP YAE1 TSLIG1 GNG5 ZFYVE27 CD9 DIP2C PTPN9 RMDN3 SEC62 COX7C EFTUD2 PDCD10 RPL32 MDH2 GCC2 FBXO34 PPCS ZBTB8A CCT8 ATP6V1D TBC1D1 NFS1 TUFM TXNDC17 MPV17L2 STK25 MGST3 STARD7 TRIM44 TMEM234 ANKMY2 TRIP10 HGS HINT2 HNRNPK TBC1D10A GTF2IRD1 CYSTM1 COASY PHF13 TCTA TRAPPC2L MED22 MARVELD1 IGFBP7 ACVR1 GNA12 ETF1 TUSC1 NFE2L2 PMF1 RTN4 UBE2I PABPN1 MTMR14 EIF2A OAZ2 DLST SNW1 HAPSTR1 RPL27A DYNLT3 P3H1 KAT2A ADAR RPS5 SOD1 YWHAQ CASZ1 ERLEC1 PSMB5 TIMM8B MCC MSN RPL21 CCNC NUB1 ARHGEF18 BLOC1S2 NUDCD3 CCDC90B GARNL3 DCTN6 KCTD18 BTBD6 SH3GLB1 PPP2CA HYOU1 SLC25A19 VASP PPP4R1 EIF3L RPS11 STRADB WAPL KDM4C RPL18A POLR2H FOXJ2 ZNF746 TRPT1 SLC35D4 PARN SLC41A1 PSMA3 EIF3I ARF4 PCNP BLOC1S1 TMEM183A IMPDH1 WASHC5 RCC2 GORASP1 MTA3 NEK11 MAEA TMEM126B IER2 ZNF93 MUS81 TMEM160 RNF7 DDX56 ZFAND5 MRPL46 XPO1 MID2 EIF3M ZNF346 FANCC MCEE TRIM11 SELENOH UBTD2 IFT46 SCAF8 OSER1 FBXO7 WDR73 GABARAPL2 RBBP4 SF3B1 RSL24D1 PPP1CC STX8 FAM8A1 MYO5C LRP10 GINM1 RPS19BP1 MLH1 CHCHD4 RPL19 AAMP PTS NCK2 NDUFB3 DCP1B TXNDC9 ATP5MK BET1 SSR4 PIM3 DYNC1I2 ITPKC SUMF1 GHITM TMEM115 SGF29 RPP25L SUPT20H TMEM42 PSMA4 ILK PSMA2 CYB5R3 EIF3G PLRG1 TXNDC15 NUBP1 C11orf68 TGDS ARHGAP17 DUSP22 SSR2 TM2D3 CIPC ZW10 RPL7A NFKB1 POLE4 TAF5L EXD2 RPS17 KIAA1191 ANAPC13 PDHX LITAF HPS6 RPLP0 NGLY1 ZFPM1 TPRKB COPS5 UBL5 VPS26B ZNF285 CNP SELENOS ABCF3 MCTS1 AP5S1 SUPT5H CCDC50 SRP19 SACM1L HBP1 HDLBP SLTM GNPNAT1 RBM15B PPP1R11 ATP5PF DHRS1 C18orf21 MTHFD1 ACP2 MAN2B1 IER3IP1 EEF1B2 KIFBP SEC24C TMEM248 METAP1 PLEKHO2 RAB9A TCF12 ABRAXAS2 IFI27L2 GET3 CTNNA1 RNF11 RPRD2 KDM2B EIF3E CHD3 TAB3 LSM6 DDX41 TMED3 CHMP2A ZP4 DHX33 XPO6 SELENOW UBB CDC42SE2 ITGAV SLC35F6 TAX1BP3 DNAJA3 CLK2 TSR2 HLA-A RING1 PSMD9 SHLD2 MEPCE FBXO9 TMED9 SELENOI CTCF PDCD6IP SCAMP3 SLC23A3 COPRS DDX1 MARS2 ADCK1 VARS2 APBB3 SLC20A1 DROSHA NDUFA3 VBP1 DDRGK1 NRDC RPL8 XKR8 PPP6C DCUN1D5 UIMC1 KYAT3 RPS18 TFG AMY2B TAF10 RILP FBXL3 TMEM41B NME6 CHD8 SNRPA RPL13 TEX10 OFD1 RAE1 PPIA PDIA3 SF3B4 ARL6IP4 VPS4A ZCCHC8 YME1L1 RPL41 DNAJC19 RACK1 ALG6 GNPDA2 NRM WIPF2 ZNFX1 ARFIP2 SF3A3 USP3 NAP1L4 DENND5A PEPD AAR2 YY1AP1 NDUFB11 COPS2 ALDOA LYPLAL1 CLSTN1 FKBP3 ATP5F1A IGBP1 AGPAT1 MEN1 METTL9 USP4 RPL24 CLDN12 VPS8 EPC2 MFAP1 PFKL DHRS7 VPS4B GBGT1 RTN3 PSMG3 RPN2 ATXN10 PABPC3 CTR9 RPL37A KGD4 EXT2 BPIFA3 C14orf119 UBR5 PRPF19 ATRAID RPL23 PSMD6 LASP1 CYFIP1 PPP1R15B DYNLT1 ANKRD28 CTBP2 FERRY3 STX10 HELZ UBC EIF2B5 CMTM6 TALDO1 DFFA NIT2 PSMB6 FAM193A XRCC5 HNRNPAB GPBP1 PDLIM1 FHIP1B ATP5F1B HLTF ORAI3 NECAP2 ATG4D KIAA2013 SRSF5 NCOR1 DNMT1 PRKRA AEBP2 SNRPC ALKBH6 RPS29 SEMA5B FRAT2 TMEM39A COQ10B ARCN1 SUMF2 ZC3HC1 CIAO2A SRSF2 ZC3H14 FOXRED1 DUT ATP5PO PNKD RNF44 DEDD2 DENND10 TMX3 RPL35 RNF130 STARD3NL TXNRD1 C11orf58 MARCHF6 RPP30 CDIPT YPEL5 FAU KRTCAP2 HAX1 AP2S1 EIF4A3 RBM4B SPPL2A TRIM28 RPUSD1 MATR3 RPS7 BTBD10 MRPL21 DTWD2 TSPAN14 OPN5 COMMD1 VDAC2 AFF1 MPLKIP COQ5 PA2G4 GNL3 HECA ZMYM4 ATP5MC2 ARPC1A EIF4A2 JAK1 SECISBP2 RPL6 KCTD10 RHOA DNAJC7 TUBA1B TEX2 MCM3 DDX10 CTBP1 THOC7 EIF3D PARP16 TRIM35 PRR13 ZNF384 ACTR8 LBH EEF1G CSNK2B THAP7 CRAMP1 VAMP7 CHRAC1 TENT4A ATP6V0B EIF3H NOL11 ZDHHC8 UTP20 RPS3A NDUFS4 NDUFA8 RPL3 GTF2A2 ZNF664 RTF2 FNBP4 RNF135 MRPS7 KLHL8 GPBP1L1 SIK2 SCP2 CIT CTSH NAT10 NDUFB4 RBPJ CARMIL1 TMX2 KCMF1 FIBP CRYZL1 PSMB2 SERTAD2 LMO2 SHOC2 HYAL2 ATP1A1 EEFSEC MTIF3 VPS37A ACSS1 SNRNP25 CWC15 MYL6 MARF1 IFNGR2 FAM32A POLR2G UQCRQ ARHGEF1 YIF1A DNAJC9 NDUFB5 CGGBP1 UBA1 OR51B2 MRPL49 EIF4ENIF1 LMAN2 KAT7 GTPBP3 TIMP1 PFN1 ABHD16A TERF2IP SRSF9 GNPTG UBR7 RAD23B INTS5 ANGEL2 HDGF RTF1 MMADHC LSM3 MAT2B SERBP1 FRAT1 EIF2AK1 GLG1 GPI NDUFA9 ERP29 EEF2 SUMO4 TMEM109 ANKRD16 B3GLCT VPS28 GOLGA7 COA8 TXNL1 SIRT2 NXF1 DHX15 IARS1 ANKHD1 YY1 RNF122 TMEM185A COX8A PJA1 PCBP2 RNF111 TUBA1C NDUFB6 ADPRS VPS26A KDM2A ERMARD GOLGA5 SPCS1 UBE2A R3HDM2 PNPT1 NAGK TBL2 SUN2 SCAND1 CETN2 SUN1 KDM1A GPATCH4 CYB5D1 EIF2B2 CYREN SRXN1 COX5B SEC22B SF3B6 RAB2B ISCA1 ZBTB9 PTDSS1 L3MBTL2 CPSF3 ARPC2 NDUFV1 RPS20 GYS1 SUMO2 EPHA8 PUF60 PANK2 CCNI LAPTM4A FN3KRP MRPL53 RAB8A WBP2 SOCS4 EIF1 ZNF512 FAM156A RPS3 PYGO2 CCDC51 AGO1 WDR75 CNN2 MICOS10 POP5 TMA7 UBQLN4 FEM1A SKIC2 RABAC1 SNRPG COPB2 MAPK6 AATF BCAS2 IFRD2 STEAP3 CUTA CSNK1D CWC25 VMA22 BTG1 RPL14 LRRC59 PSMC2 ACTG1 TMEM147 DNAJB11 LLPH ATP6AP1 PARL MRPL3 MXI1 SEC31A TXNDC5 BRK1 TMBIM6 RTCB DDX47 SLC39A10 YTHDF1 METRNL NSUN3 TMBIM4 INO80E NPC2 SRSF3 IK RHOG SLC61A1 SCMH1 CCNG1 YBEY ARMCX6 ISG20L2 GLB1 FUNDC2 PSMB1 MCUB STAU1 SEC61B PSMD5 AP5M1 VTI1B LAP3 VPS18 RNF185 TAC3 CDC26 INTS3 NHP2 ATP2A2 ARL6IP1 PRICKLE4 XRCC6 FHIP2A F11R FLII SPCS2 RBM39 CLP1 COXFA4 MRPL52 CDC23 CALCOCO1 BANF1 UBE2D3 MRPL20 RTTN EHD4 RPL34 CWC27 NIPSNAP2 ARFGAP3 ZNF766 TSG101 EI24 ZCCHC17 CNOT7 HNRNPA0 ARMC1 DUSP11 RPLP1 GNB2 PEBP1 ADNP UBE2Q2 RPS27A RAB7A IDH3B ARPC3 CLTC CDC123 EIF1B NAE1 DNAJC11 PPP2R2A TMEM63B PFDN5 PGM1 RNF10 FAM181A GSKIP RPP38 RETREG2 DUSP18 RER1 NDUFC1 JDP2 FASTKD5 CDK2AP1 TSC1 SRSF4 PNPLA8 RPL36A PMPCA CAMLG RPS15A PFDN1 MYL6B TRIP12 NUP107 WDR45 MYO1C CRTC2 RAB11FIP5 ANXA5 NDUFA2 NOP53 MPST LCLAT1 AKR1A1 RABGAP1 POP4 RTRAF GSTK1 CYB561A3 STAMBP DBNL DDX5 MEMO1 FBXW9 SIN3A NUDC MRPS6 GATAD2B LUZP1 ACO1 FCHO2 PLA2G4F RMC1 HEATR1 GRB2 TRIAP1 B3GALT6 TASOR GOLGB1 SDE2 GTF2H5 SNX27 SLMAP GARRE1 SSBP1 CCDC12 UFC1 UQCRFS1 LTAP1 RPL26 PMPCB TM9SF3 ABHD4 TMEM14C CHTF8 DDX42 GOLPH3 FAM53B BRAT1 DIS3L RPL4 KANSL1 NDUFC2 RIC8A UFD1 CSRNP1 EIF2B3 UBA52 SLC25A5 RBMX PDCD6 WDR45B CAP1 SYF2 PABPC1 RPL30 PRDX3 CDC42SE1 GSDMC KIAA0232 BCL2L2 TTC19 RGS10 ETHE1 RPS10 TMEM126A VPS52 H3-3A SHISA5 OS9 EEF1D OXA1L CAPZA1 STAM PEX11B NDUFV2 BFAR LGALS1 BTF3L4 MORF4L1 TOMM34 MGAT4B PMS1 IFI27L1 TERF2 PRCP BECN1 LRRC8D ACTR3 PLPP6 HDAC3 SLC17A5 WDR81 ASXL2 ZNF260 SLC3A2 ARV1 SUOX SAAL1 RALY HEXB TRIP4 ICMT RPS21 SMYD4 MGAT1 SLC12A7 LRMDA ACSS2 NDUFS2 C12orf57 SFPQ USP11 TMEM258 ANKRD54 RPL38 CAPNS1 ZNF274 MPC1 DDIT3 UTP14C NCK1 COX16 CERS5 PYM1 ELOF1 TATDN2 TSPYL1 EIF3F HERPUD2 NDUFS6 PNMA1 LAMTOR1 LY86 MRPL17 AUP1 CCND3 IL17RA SNX9 FAM91A1 RPS8 RPL23A CDC16 MRPS35 NELFB CCDC86 ZNF146 NDEL1 PARK7 TMED10 RAB32 SMARCB1 OAT SETD7 LGTN AP3S1 PIGU FTL CNEP1R1 ZSCAN21 KLHDC2 RAI1 PRORP RPL17 CCNL1 RNF34 RAB5B RPA2 NUP54 FBXL12 RPL39 ATP6V1F DHX16 KARS1 RNF146 COMMD7 RPL37 CAMKK1 ACAD9 BUD31 GTF3C4 SPG21 PPA1 CNPY2 TRIT1 RAB1B POLR2B EID2 CCM2 RPS26 COX20 GOLGA3 HMCES SH3KBP1 YWHAG NOB1 NOA1 ARL6IP5 CREG1 PPP1R35 CDR2 PPP2R1A BUD13 SYNE4 CTNNBL1 RWDD1 RPAIN SLC25A46 RAB10 KDM3A MIER1 ATP5PD SRP14 ZNF207 ZNHIT3 MRPL24 RCC1L DCAF6 DNAJA1 RPL15 HMGN2 AGAP4 MRM2 TM9SF2 RARS1 PTGES3 GDI1 EEF2K CNIH1 CHST14 MRPL47 ZNF212 ARL2BP PRMT1 PRKAG1 LETMD1 ZCCHC3 RPL27 RIOX1 PHF10 HSD17B12 HAUS2 DOCK7 YIPF3 APEX1 TMEM59 SLC25A20 MRPL23 PITPNB PARP4 MARCKSL1 FAM234A SLC25A3 NIPA2 TRIM39 ATP6V1B2 RAP1B SLC71A1 CCDC127 KATNIP PIH1D1 VCF1 CHCHD1 ATAD1 COPZ1 MKRN1 EDEM1 COPS4 SMAD7 KEAP1 RPS6 CYP8B1 CCNH CFL1 ADSS2 AQR DYM NDUFAB1 RPL29 PIGT TMEM128 BUD23 PLIN3 ATP6V0D1 UHRF2 UQCRB TYW3 RPL35A NDUFA6 HDHD2 MRFAP1 DNAAF5 FAM117A EDF1 NUDT16L1 PPP1R7 NSA2 MRPS33 TXN BRD4 UAP1 PPP1R13B MRPL16 RPF1 VIT CNOT1 USP9X WDR37 KHDRBS1 IARS2 ATP5ME MOB4 INPP5A RNF20 PDZD11 MAP1LC3A SPAG7 ALG2 HIKESHI STX17 NDUFB1 CHAMP1 LRRC47 ZDHHC16 F8A1 SNX33 TPRG1L RPL31 SYPL2 TPT1 PSMD7 GUCD1 MOSPD3 ZNF490 COX14 HNRNPH2 COPS6 GSTO1 LARP7 NUP153 MANBAL FAM117B PHF5A PFKM PHETA2 OR51B6 RPS6KA3 CCT4 SLIRP VKORC1 NUCLEOLIN GTPBP10 LSM7 FBL CUEDC2 KANSL2 LRRC37B RPS13 CBX1 GLOD4 PABPC4 CSRP1 ZNHIT1 TRAP1 EXTL2 KIAA1549L RPL10A UBE2E1 KLHDC8B MRPL22 MGRN1 CLIC1 GNPAT LZTR1 TRAPPC8 EEIG1 GTF3C6 NUDT3 MARCHF9 C1orf122 LSM2 EEF1AKMT3 MGME1 RPS27 NRBP2 MOSPD1 UBE2J1 OSTC ZBTB2 SNRNP200 HAT1 ZMAT2 TRIM41 TBC1D2B TNFRSF1A NGDN MRPL54 ALG5 TBC1D15 RNF149 PUM1 U2AF1 ANXA2 CLASRP ABHD17A RRP36 NPLOC4 BTBD1 PEF1 NT5C3B LEPROTL1 RPL13A CCT7 MTCH1 TBCA RAP1A MYDGF SLC39A14 CEP120 PDPR COX5A MAML1 CTDSP2 NDFIP1 RBM23 ZC3H10 DYNLRB1 TOR1B NCSTN RNPEP NDUFA11 ATF7IP GORASP2 XPC ABCF1 SCLY APMAP ZBTB5 BCS1L ZNF665 INIP MAP2K1 CIART TBK1 AARS2 RAB2A GTF2B SNAP47 USP7 ZNF514 DPM1 ECD TSLIG3A DOLPP1 PPIL3 SKP1 PCED1A MED29 SELENOK ANKRD10 ATP5PB BLCAP STRAP REPS1 CYGB CHCHD2 NMUR2 TMSB10 TRMT112 TIMM9 STK24 TBC1D10B CIAPIN1 ZNF558 TRIOBP GUK1 MANBA IRF2BPL BBS2 AHSA1 NLGN2 MFN2 PTP4A2 MRPL1 WSB2 CXCL16 CNNM3 RNF4 DCTN3 HMGXB4 SMURF2 SDR39U1 GGA3 AVPI1 FIS1 ZBED3 MMGT1 RAN TXNDC12 ANKRD13A AP2A2 RAMAC PPIB LAMTOR3 CEP170B ANXA7 IAH1 ZNF410 MRPL33 DUS1L AIMP2 H2AZ2 MFSD1 DNAJC13 CMTM7 OSBPL9 VMP1 TBC1D20 SYVN1 POLE3 PSMC1 SMIM12 R3HDM1 RUSC1 FAM53C KHDC4 INTS10 S100A13 ACTR10 GRSF1 BCL9L EIF2B4 TBC1D9B NDUFA10 PDIA5 ITPA HARS2 RPL12 TMEM138 PLXDC2 TMEM260 SNF8 ARL2 CHD2 HPF1 AFTPH MIMS2 CKAP5 ESYT1 RBBP7 UVSSA RPRD1B ARPC5 SARAF TOP2B FAM3C IFT80 PRKAB2 PSMD14 SAMD1 CALM2 GOLM2 ZNF622 ACTR1B SERF2 ATIC GABARAP ZBTB11 NECTIN2 ATP5MF B4GALT3 ZFC3H1 ACADVL FICD ASNSD1 ZNF2 RPS25 DNAJC14 CNDP2 RPS12 ROMO1 NSRP1 GLMP PIP5K1C ADHFE1 USP6 SLC38A2 MANF STRIP1 MRPS24 DRG1 WDR12 URM1 PI4K2B MORF4L2 PINK1 MRPL55 THAP12 LAMTOR5 PSMA6 HMGN4 MRFAP1L1 TMEM116 ITGAE AARS1 MYNN DLD SLBP NFKBIA SH3PXD2B IFT172 RAB20 AP4B1 SCFD1 RRAGC IFITM3 MRPL41 ATP6V0E1 ZNF418 RPN1 VPS25 RPLP2 TCEA1 NIT1 CCDC9 ALDH9A1 SAE1 TCF20 COX7A2 UQCRH ATG4A PCID2 TSPAN17 TMEM243 YIPF6 EIF4H PDHA1 BOD1 ZSCAN22 CLK3 ARAP1 NT5C3A GON4L MRPL36 FBXO30 GNB1 SEC61G NUP35 EIF3K PIGG WAC UBE3C KDM3B HK1 CYRIB UGP2 TSEN34 EIF4G1 IFT25 CD63 SELENOF NCOA6 CAPN2 ZSWIM1 SRSF7 FUBP1 SERTAD1 ATP5MC1 DENND6A RAB13 NDUFS3 HERPUD1 JTB PIK3R4 CIAO2B CNOT11 ADIPOR1 SNRPD2 MICU2 METTL1 UFSP2 LOXL4 BRD3 EIF4EBP2 LHFPL2 TOMM7 HDAC1 TSPO SPRYD4 MTCH2 TBCB TMEM60 SRP9 NIF3L1 ANXA4 PRPF8 BIRC6 ADSL ARFGAP2 CS BCL10 COX7A2L CHSY1 JAGN1 HINT1 RO60 SH2B2 TCTN3 ZMYM3 PTPN1 B2M TRMT10C IPO13 BRI3 CCT3 UBA3 COQ10A LMBRD1 HYLS1 RPS4X MICOS13 EAPP TMEM43 GLRX2 MRPS27 CCDC25 METTL5 PRMT2IP LSM10 PSMC6 SRPK1 MAP7D1 EXOC1 SRP68 DTD2 NDUFA12 DAD1 FBXW5 DPCD CD276 OXSM ACBD6 STING1 AP2M1 EIF2B1 PRDX5 BAG6 NACA VPS45 WDR83OS PSMB4 ATP5F1E MAP1LC3B PSMA1 ARAF SLC39A13 ZNF582 NPTN SH3BP5L PTMA RANBP2 ADNP2 IMMT PSMD10 TRAPPC1 ANAPC4 FEZ2 TRA2A VPS11 SLC26A11 UBE2K SLC35B2 HEXA VPS72 SLC30A9 UBE2Z ARF5

Column: 1471-2105-10-42-S1.xls-Sheet1-tgif1
Genes (1954): GRHPR MID2 PPP6R3 XKR8 DMTN SPG7 SYDE1 IFITM3 TEX261 CHRNA2 ARHGEF2 ABI2 BAZ2A WDR1 TNS3 TUBA1A TOP1 EIF3L GPKOW HNRNPA1 CSTF3 PDE1B NUBP2 JAK3 JUND ROCK2 YIF1A HYAL2 TXN ORMDL2 UPF1 RNF5 SPINT2 UBE4A YARS1 UTP11 MRPS11 MBOAT7 CLP1 PARL MTHFS MAPK6 PRDX2 HMGB1 AMPD2 VKORC1 ASB1 PLA2G6 EI24 MAT2A SETD3 SLC12A7 TBCA ARPC4 COXFA4 PTBP1 CKAP4 CLK3 NRDC RAP1A CD6 FKBP1A PTP4A2 SNRPE COX4I1 EIF4A1 SPAG7 MBD3 NUP62 TBC1D10B OVGP1 SNX19 STX18 PRR14 ASB6 SNX17 HSD17B10 TMEM109 ABHD17A PSMD11 DAZAP2 RETREG2 AP2M1 NIPSNAP2 PCBP1 PAX8 TRIAP1 HSBP1 COPS3 MRPS33 EIF3F RPS27L RASSF7 RPS28 MPDU1 FNDC4 PIP4K2C DNAJC11 LANCL1 AIP CEP104 ILF2 RPS20 MRPS27 SEC61A1 DLEC1 BMS1 RTCB RBM23 JRK SEPTIN11 ENTPD6 VPS11 LMBR1L EIF2AK1 RAB5IF ESD RPS21 METTL3 PLIN3 SIN3B TAF6 FBXO34 DPP8 CPNE6 CCND3 CCNI SMCP PRX RSRP1 SUPT16H PLEKHO2 TWF1 SEMA4G RPL41 SPCS1 FN1 TMEM53 ZRSR2 GTPBP1 PPA1 ABCD1 HADHB CAMKK2 NUP153 BTBD1 CYRIB RSL24D1 LSM3 SDHC COPS5 LAMTOR5 SORL1 TM2D3 ARHGAP1 MDH2 MKRN2 DEDD ENTR1 RPN1 TRAM2 ZNF706 TXNRD1 DERL2 TDP1 SNRPD3 MORF4L2 TIMM10B GTF3C1 DHRS3 PARN KAT6A ATP6V0A1 SARAF POLR2A FBXL12 TMCO1 DAD1 SPTAN1 KANSL2 RPF1 TBC1D9B CTTN BABAM2 TFE3 GLO1 CNOT1 WDR77 SCAMP2 HIF1AN HABP4 COMMD8 DDX42 PCBP2 HNRNPUL1 MGST3 PTCD1 PLA2G2D RNF44 KCNJ5 SLC30A9 HSPA1A HNRNPM OGFR ARL6IP4 CACNA1G PECAM1 CDR2 LARS1 ATF4 NFE2L1 ZC3H11A BCAP31 ABITRAM TMX2 TMED9 MAP3K3 ASF1B DLD RBX1 UBA52 GRN ATP6AP1 ARL2 TM9SF3 PPP2R5B RAB3GAP2 MGAT1 FKBP2 EEF2 SLC25A11 TMED10 CHCHD2 ZFP36 BCAN TRAP1 ARAF DYRK1A DRC4 RPL10 NDUFC1 DDX1 ALG5 SLC17A7 CDC42 DNASE1L1 PMF1 ZNF76 MANF ADM2 ANXA11 DXO HIF1A GNAI2 TUBB OLA1 ZMIZ1 PSMB2 RCC1L NHP2 TUFM AFTPH LAS1L SLC37A4 HMBOX1 CDK2AP1 RNPEPL1 EIF4EBP2 PADI1 STUB1 SLIRP TMEM147 LZTR1 HGS MRPL16 PAPPA2 MCTS1 PPAN CMPK1 OSBP LSM6 TATDN2 SDCBP RPP38 RPL39 RIC8A SFTPB KPNB1 GLRX5 HNRNPA2B1 SRP19 HNRNPH1 SERINC3 MRPL20 HEXB ANAPC15 TIMM10 COPS7B SSR4 DGCR2 HS1BP3 SELENOW ARFRP1 CD34 ZNF93 TMEM258 AIMP2 KEL TENT4A MAD2L1BP UBOX5 RGS3 RRAGA DUSP3 RPL7A NDUFB6 NHLH1 NIF3L1 FBXO9 PMPCB WDTC1 ACTR10 KIR2DS4 LAPTM4A RUSC1 HMGN1 MRPL18 PSMA3 LDB1 YWHAQ MAX CKLF S100A10 ANXA2 PJA1 PDCD6IP PSMG2 RBM39 FSCN3 RBBP6 IMP4 RPL24 GRIK5 RPL27 MTHFR MBD1 MFN2 MNT TADA3 EDA PAK4 CAPNS1 XRCC5 TSPAN14 NOAZFP ERGIC3 ATG9A TINF2 PUDP HSPE1 NSA2 SORBS3 ZNF143 LSM4 TM9SF2 IMMT MYBPC3 ATP5PO H3-3A ABT1 MRPL28 ZNF665 PDHA1 SLC25A6 NDUFAB1 LUM SUV39H1 RPS23 RNF167 LMBRD1 UBL4A CDK5RAP3 AQP2 SUSD6 OSBP2 MATR3 B2M AP3B1 PHF11 S1PR4 SPCS2 PREB POMT2 SEC61G ZNF85 TMPRSS6 SNX6 CNR2 ADI1 TMEM208 NDUFA1 ZNF783 TSR3 PSMB5 ZNF384 ZMYM3 PRCP CLTC CHSY1 CANX NCSTN KIAA0319L GCC1 MPV17 DDX46 IFRD2 RPL34 F11R TMA7 RNF4 TYRO3 EGLN2 CDK5RAP2 DNPEP XDH TNK1 PLCD1 SS18L2 CWF19L1 GSK3A MYL6 DHX32 RWDD1 SRSF9 ZNF324 GDPD5 AGO1 SRSF11 ALDOA ARPC5L MIF CIAO2B HADHA BAZ1B OAT PSMD6 CAMK2A NDUFA10 IQSEC1 MYH9 PRDX6 IDH1 EIF1B RPP30 SP3 DIAPH1 ATP5F1A ARPC1B ARTN RNF103 YJU2B BRAP DNAJC2 HNRNPR TMEM50A STAT3 PCGF1 CD46 PTTG1IP RNF130 XPO1 PSKH1 FAM53C RPL37A RPL36AL DVL3 ATP6V0E1 RUSC2 TBC1D22A NEDD8 TMEM127 PSMD2 ARFGAP1 TIAL1 ZNF106 KIF5A MAP3K11 TRIM26 CLDN15 TIMM8B GRSF1 RPS24 COX8A WDR26 DNASE2 TRMT5 NDUFA9 HDAC6 CDK13 DDOST GABARAPL2 TERF2 YWHAE NAT10 VPS41 FASTK SSBP1 GNAQ AURKAIP1 UNC50 ANXA7 HK1 ABHD10 DIABLO PSMC2 CFL1 FLNC TCEA1 RPL36A RPL26 LMF2 CRMP1 TMEM183A GNB1L CPSF4 AP1G1 SUN1 ISCU SIDT2 TPD52L2 IQGAP1 VPS4B PDIA6 ROCK1 HNRNPK NELFE UBP1 HDAC3 MUS81 LHX3 PHF21A PSMA5 NOD1 XRCC6 MORF4L1 RNF40 POLR3B ATP5MF GNAS RAB1B RBM7 ARHGDIA FIBP FLOT2 B4GALT2 PNRC2 SRSF4 CA7 UNC119 METTL5 CALCOCO1 CLDN17 DLK2 IDH3B HTATSF1 NOP10 ATP5F1B ATP5IF1 CCNT1 COMMD3 POSTN PSMD10 RXRA ADAM22 NDUFA6 IFNGR2 STYXL1 TMEM9B CAMLG ORAI3 CRELD2 YTHDF2 HNRNPL RPL17 NR0B2 NDEL1 BRD9 SNRPG MRPS22 SNRNP200 CDIPT ZNF337 GTF2IRD1 UQCRFS1 SEC31B BICRA FUS AMN FPGS RPS15 MAPK14 GPR137 ITSN1 ABCF3 FIG4 NDST2 TXNL4A RPA2 PCDHGB5 TSPO NUDC SCNM1 WNT6 TMEM106C TXNL4B ATP6V1B2 ATG101 BMAL1 GNB2 PCSK7 RTEL1 RPL22 PRR13 TCTN2 REEP4 PPP4C KDSR DDX47 TOE1 DHX38 JAK1 IKBKG MRPL33 VIPAS39 MISP C11orf58 AVPR1B VBP1 KIAA0930 EHD2 KDM5C TRIM32 DNAJB2 GTF2H1 FTL ARVCF PAQR4 NRBP1 PEBP1 NR1D1 ZNF638 GDI1 ARMCX6 SRRM2 THOC2 R3HDM2 EIF5B HTRA2 MTHFD1 CEP170B RPL8 CBY1 G6PC3 APMAP SGPL1 MAT2B SIPA1L1 SLC12A9 SLC6A13 RAN MAPK1 TTR GATD3 SF3B2 TMEM43 PARP16 PLCB2 MACROH2A1 BAP1 RBBP7 PRPF31 RIOX1 POLR2H LRP1 CAP1 CD63 RPS18 ANGEL1 RPL35 C5orf15 CRTC1 OAZ1 TTC31 DELE1 IGFBP7 NFE2L2 NBPF3 RPL36 MPHOSPH10 ACVR2A SNRNP27 RBM15 EP400 PPP4R1 CCDC51 CHMP1B CTDSP1 MTMR14 LPAR2 SLTM SEC13 RNH1 IFITM2 YME1L1 RPS13 PHF1 UBL5 PCK2 AFG3L2 CLASRP NDUFS2 PSMD7 ADGRA2 DOCK6 HNRNPF DDN FHL3 EEF1B2 PHC2 B3GNT3 PGM1 SF3A1 WIPI2 LHFPL2 MPPE1 CDC40 ARHGEF5 PPP1R11 STX6 ARFGAP2 CARHSP1 NDUFS5 LUZP4 TTC27 ALKBH1 RPL28 WDR45B KDM1A CAMTA2 ARHGAP17 AAR2 KDM4A HIVEP3 MEN1 UQCR10 PSMD8 RPL6 PUM2 E2F6 YTHDC1 RPS6KB2 PMPCA CDC42SE1 GPR21 PEPD TARS1 MKRN1 SNU13 EMD PRICKLE4 GOT2 STARD7 HPCAL1 PIK3C2B HTR4 HGH1 STX10 CHMP5 ZSCAN32 GAK EIF3H EEF1A1 PLA2G4B ARID1A IER2 NXPH3 DHX15 EHD4 ATP5MC3 KAT2A RPL23A MAP3K10 RBM15B RRAGC WRAP53 STRA6 CMTM6 EIF3G SERINC1 RALBP1 RO60 IL11 ZNF410 P2RX6 ELK1 NCOA4 MICU1 H2AZ1 CBFB RPS15A PTGES3 ADNP PABPC3 NECTIN2 HERPUD1 DNAJA1 NOP53 MYOZ3 RPL13A TXNDC5 TMEM126B RPS27 TSPAN9 PRAF2 EIF2B1 MYO1C UQCR11 ZDHHC7 PLCG1 GRK2 TMSB10 GSTO1 EIF6 ESYT1 UTP6 ASAP3 GHITM UBC CNPPD1 C19orf53 PDIA3 LEMD3 CD4 SLC29A3 SLC25A5 CALCOCO2 TRADD MMP14 DYNC1LI2 HNRNPU PPP6R1 GEMIN6 ABCF1 RPS27A CCT7 MFAP1 TSFM EEF1G PIGP SRRT R3HDM1 ZNF771 SNN ZNF324B DBT SLC25A14 IRF2BP1 POLDIP3 CUEDC2 KRT85 NUP133 RAP1B TOR1A TMED3 ATP1B3 USP4 EXOSC5 COA7 SUMO4 CAB39 SLC39A1 RER1 REXO2 NELFB C11orf16 ZMIZ2 SLC9A1 CCT8 CLIC1 TBCC ARPC5 AAMP RPL32 RAB2A STX2 PIH1D1 ITM2B PRPF8 SNRNP70 SH3BGRL3 PSMC5 GID8 MBNL1 PPIH APBB3 RHOT2 ARL8B TRIM21 PLEC DVL2 CAV3 PPP2R5D NAGK SPG21 PSMB6 UGP2 GNG5 OTUD4 NDUFB5 SSR2 HYOU1 KLHL18 ATP5PB FAM222B RPL11 SLC12A4 FAM162A CHD3 RRP9 NDUFB8 POMP RPL4 LRRC47 PPP2R1A TRMT2A CISH CTDNEP1 INTS14 ANXA5 MRPL3 PHB2 MPP1 ADIPOR1 NNAT UFC1 TP53BP1 CAPZA1 PINK1 ZW10 EDEM1 SLC30A3 MRPL49 RPS16 PDCD10 GOLGB1 GATAD2A LYPLA2 UBE2Q1 HNRNPC CHRNB2 PTGIR EIF1 YTHDF1 BIRC2 SEPTIN7 MAZ PSMA1 CLTA CHMP1A DYNLL1 CKAP5 RHEB VPS35 MTCH1 DEK RPS6KA4 SUGP2 EIF4G2 FBXO42 RPS4X CHCHD3 ACTR3 RNF113A PCDH12 NIPAL2 GRB2 SCAMP5 EIF2B5 TXNDC15 RABEPK COX7A2L LRPAP1 MAU2 RNPS1 RPP14 ARL2BP ZNF446 HLA-A ATP6V1H INPPL1 CCDC92 SON PSMA6 PPIA FSTL1 TRIP12 FCGRT TIMM17B AEN GOLPH3 ZMYM6 INTS5 PLP2 MEA1 ZNF444 GTF2A2 FAU SLC3A2 GPX1 MTIF2 ARHGEF7 ACD USP3 PPP1CC SDAD1 RAB4B RGPD5 SIAH1 TBL2 ZMPSTE24 SSH3 RMDN3 HNRNPAB VCP CNBP RPL12 FEZ2 MYO9A LSM12 DUX1 EXTL2 VAV2 C6orf47 ARHGEF11 STX12 POLR2G XPC ZNF609 DEPDC5 GABRB2 TNIP2 MSH6 GABPB2 SSNA1 RERE LSS HNRNPA0 NOL7 CREB3L1 MAP7D1 ITGB1 RPL10A CRBN ERP29 PABPC1 DDX5 C8B CEND1 ACADVL PIP5K1C NUDCD3 SRP14 RABAC1 VPS4A PSMC1 UBR4 GFRA4 TALDO1 VIM GLG1 RPS19 PTDSS1 UPK3B BCL7B ACTR1B ENAH ATG4B RPL18 ENTREP3 CRTC3 SF3B1 VRK3 MSRB1 ALS2CL EGR4 MARCHF5 NDUFV1 REPIN1 HIP1R SEC31A COQ9 PIAS1 TPI1 PPT2 NPM1 PSMB7 TPT1 SRGAP3 RNF34 MRPL24 TOR1AIP1 SLC25A20 GTF2I TMEM165 FZR1 SMC1A ATP5F1E TCF12 YY1 KLHL25 AKTIP FAM120A TRRAP EXOC1 H2AZ2 TSPYL2 RAB13 RPL14 KCTD17 NAA10 PACSIN2 TPP1 TMEM248 NDUFA13 RHBDF1 NCKAP1 PDCL PSMA4 AGPAT1 SIRT6 PSMD4 KIFC3 NARS1 ATRAID DYRK3 PPP1R8 CLTCL1 ARL5A WDR12 CYB5R3 TMPRSS15 CLCN7 MACROH2A2 FAM32A EXOSC7 SUPT5H WDR83OS PARP1 POGZ UQCRQ FKBP8 BRMS1 TFAP4 NDUFB2 PLEKHJ1 BCL7C COPB1 POLR2B AVPI1 NISCH SRSF8 ZNF747 SRC STRAP C6orf62 NDUFA3 MGRN1 GDPD2 ANKRD49 MC2R USP9X CERK PPME1 LDHA NOX1 DYNC1H1 MID1IP1 SPSB3 THAP12 RAB35 GPN1 JTB SRP54 BAG5 EIF2B4 MPP3 CDX1 NCR2 RACK1 USP11 PWP1 DOLPP1 PSMD13 DNAH3 HSP90AA1 SFTPC TAF15 ZNF219 EIF2S2 ACTG1 COPS6 RPL30 ERH ANKRD40 EIF3C ATP6V0C MYO9B POLE ERLIN1 LRRC32 SCAMP3 SEC22B PTPN9 DMBT1 TNPO3 ZFP64 ARHGEF12 LSP1 KLC2 PI4K2A GRWD1 CLNS1A CNDP2 RUFY1 ITGA5 PAGR1 RNF220 RPL27A AP4S1 SPTLC1 HIGD2A TIMM23 KCMF1 REXO4 SHC1 AKR1A1 SNRPB2 MVK ADAR TERF2IP RXRB DPM1 URGCP RHOA ZNF574 NHEJ1 RPL31 COX6A1 DDX31 PRRX2 CNOT7 ARL6IP1 FURIN RPS29 SUMO1 BANP CD3E RUVBL2 PABPN1 COX5B PEF1 RBM14 NDUFB3 ARHGEF18 MLX LIPA CSK SF1 MAN2A2 RPL37 PARG DSP OFD1 ACTC1 ITPA ADAM11 RHOBTB2 TFG RPL3 HUS1 MMS19 NPTN LY86 GAPDH WSB2 MPRIP DRG1 PSMD1 MUL1 STX1A DPP3 GUK1 TAF7 GLP1R GABARAP ATP1A1 SUCLG1 RAC1 UBE2D3 CYCS MOSPD2 ILK CHD4 MFSD1 RBMX RASSF1 MLYCD BCS1L ACTN4 TSC1 RAP2B NAA50 MSRA CAPRIN1 IMPDH1 CAPZB CTNNA1 MKNK1 RTRAF CUTA SHQ1 GTPBP2 HAUS2 CIC MRPS14 SLC5A5 BFAR PTGES2 EIF4H RNF122 SKP1 BUD23 GORASP1 CHD1L CNTNAP1 LTA4H TBK1 DSTN PSMB1 DPH2 MRM2 SGCD BYSL SEC61B HMGN2 CEP85 MAPK8IP3 VDAC1 MED9 PDE6G MOSPD3 RPL9 HBP1 ZNF510 STAT5A PLSCR3 MAP4 RPL38 ZCCHC8 RHOC SNX5 KCNN1 ZNF408 UROD EIF2B3 ZNHIT1 EIF3D ACTB HSPA8 BORCS6 SPATS2L DNAJA3 TOMM7 IRF5 YPEL5 ITPKC MAP1A IARS2 BCL10 USP7 RAB32 SDR39U1 LITAF SFPQ TSLIG3A DCTN2 PRKAG1 SRCAP KRTAP5-8 BAG6 RNF7 TMBIM1 DUSP22 NSUN5 NDUFB4 DGKD SOD3 SEMA4A GTPBP3 ARL6IP5 PSME3IP1 CTC1 MAP2K1 VPS52 UQCRC1 HDGF NCOA6 FRMD1 GALNT2 TUBA1B SNRNP40 SLC1A3 RPS3A GNL3 SMIM7 HDLBP AARS1 UFM1 PARK7 BCORL1 F8A1 URM1 ARPC2 TRMT112 ATP13A1 PPP2CB GIT1 WHRN SEC11A FUBP1 POU5F1 NFKBIA TRMT2B RBPJ CALM2 SLC5A2 SQSTM1 DYNC1I2 TNK2 TJAP1 MEPE COG5 RPS8 HSPBP1 ASH2L GJC2 YWHAB TXNL1 PTPN18 FRG1 IL17RA HAX1 C2CD2L CBX6 OR2C1 TSPAN32 DHDDS PFDN5 UBE2Z SRSF5 HLA-G DDIT3 RPL7 PYCR1 REST PSAP SH2B1 AP1S1 HEXA MED25 MRPL57 ATP5MC1 HSD17B7 KBTBD2 KLHL22 SLC1A5 NCOR2 NDUFC2 IP6K1 MLEC UBE3C TOM1 CD5 ZNF331 ZDHHC6 EXT2 RAB20 CLIP3 BTNL3 PPM1A PYGB KCTD5 ATP5ME HSPA9 SIRT2 NXF1 BCAS2 PPP2CA EIF4A3 RHOG COX7A2 KHDRBS1 GGPS1 HNF1B DUS2 FOXJ3 ENY2 SPTBN4 DAP3 NIPA2 THTPA PRMT2IP DDX6 THAP11 ERP44 ACVR1B BLOC1S1 GOLGA3 SELENOF TMEM161A NECAP2 NSMAF TNS1 MRPL46 CHAC1 SRP9 CTSA RORC INTS3 KCTD20 NDUFB11 VAPA GGCT ECHS1 RPAP1 YTHDF3 VOPP1 IKZF1 HSPD1 BAHD1 INTS15 USF2 GGNBP2 NECAB2 GDF5 HOXC5 CEP250 MRPL11 EIF3A LMNA SNX3 PPM1F PSMD9 DDR2 METAP1 CDK4 GON4L RPLP0 SRPRB ZBTB22 CREG1 EXOSC9 PFDN1 NLRX1 GNB3 NAGPA ARF3 MAEA ACO1 SEC62 COX5A DNAJC8 KIFC1 CSNK2B SNRPA1 RPS5 HPF1 IK DNTTIP2 UXT EIF3K CCT3 RPL21 LILRB3 FXR2 BZW2 RPS6 DECR1 TSR2 ZFAND3 FOXJ2 CD81 LAMTOR3 ADCY6 COPS4 SPTBN1 ATP5MC2 UBE2E1 TOMM34 ZNF146 EMC7 RPS14 NUCB1 SYF2 C11orf68 PIN4 VAMP8 AKAP8 PCNT USPL1 ATP6V1F NDUFS3 PIK3R5 ATP5PF MDH1 PCNP AAAS PSMD14 NDUFA8 LLGL1 LRIG2 SND1 DCTPP1 RPL35A COX10 CCDC9 SUMO2 IPO13 RBM4B RPS2 CDC123 COPZ1 ERN2 CCNF TUBA1C SKIC2 ATF6 TAF10 MYDGF RPS9 SH3GL1 RAB3IL1 KLF15 DDB1 TRA2B CSRP1 GPATCH3 TAF5L RABIF CS TMBIM6 PRODH2 RTN4 FAM89B ATIC TNXB PKMYT1 REC8 PRORP PSME2 TSEN34 SNRPC TACC1 CNIH1 GAL3ST4 AGPAT3 ATP5F1C TCF7 NDRG3 ELOB MXRA7 ABL1 TMEM59 HSPA5 RAF1 UBA3 MST1 ASCC1 NOS1AP THOC1 EIF3E TCL1B GYG1 LRRC61 USP16 AXIN1 ADAP1 CLPP CIT CHPF PLD2 HPS6 SETX MMADHC HOXD1 CACNA1H PPT1 PPIB DDX50 PBXIP1 TUBB4B TSG101 ZC3H15 KARS1 SRRM1 TMED1 GTF3C2 RALY SLC39A2 MLH1 HLA-E PTMA CLINT1 ATP6V1D FBXO7 METTL17 ZKSCAN3 RPS26 ARCN1 PLXND1 SEMA4F SCP2 ANAPC1 MXD3 TXN2 SNX11 RPS25 KATNB1 RIPOR1 CDC5L ECH1 EIF3I RGS19 ASAH1 LRRC41 ACBD4 DUSP11 POP7 SOD1 RPS12 C1QTNF1 PF4 EDF1 RPS17 COLGALT1 PRDX3 NPC2 CTDSP2 ATG4A OAZ2 KXD1 PIK3C3 BCKDHA MTARC1 ZNF207 COPS2 GALR3 RBM4 ATF6B THADA KLHL9 CGGBP1 IARS1 ARHGEF17 H4C3 HMBS PRPH GRPR YIPF6 NUCLEOLIN IFT52 ATP2A2 DNAAF5 PRPF6 PTPA SMARCD1 BCL9 ACO2 RPS11 PDCL3 FAM153A ZBED1 UBB LARGE1 MED27 U2AF2 RPLP2 ASNSD1 CLOCK CASZ1 MTCH2 GTF2B RARS1 ARID3B MAPK3 TMEM70 CETN1 TARBP2 CSDE1 BCAM BANF1 ETF1 ASIC1 METTL9 WHR1 VPS26A GAPVD1 CARS1 PFDN2 SERP1 S100A11 LRCH4 ARHGEF1 STRADA CLK2 RPN2 PARP6 IMPDH2 UBE2NL SLC38A2 UNC45A EIF4B AUP1 NGDN NDUFS6 USP14 DECR2 UBE2I AP3S1 PSME1 GIPC1 RPL15 DGKA CDHR2 DYSF CTCF HAP1 TRMT61A FLOT1 QRICH1 EEF1D GNPDA1 MEAF6 COX6B1 NDUFB1 HSD17B12 SAP130 PTS SDHA ANAPC13 FANCC AHSA1 BTN2A1 MAFB USB1 GOLGA7 CD2BP2 XPO6 GNPAT ARMC8 FUT6 FH DCTD NAP1L4 SERF2 ERCC4 REEP2 EMC6 MCUB VDAC2 CIDEB ITPK1 PRDX1 TRAPPC8 RPL5 ARF5 CCNP FTH1 RPLP1 DCTN3 VAT1 DDX21 EIF4E2 RPL26L1 CDV3 OXA1L WDR13 ARPP19 PITPNB TDG SQOR PTGER1 C1orf54 INTS11 ATOSB G3BP1 ALG3 AGAP4 SGSM2 SLC29A1 SUN2 ZDHHC14 ECE2 CLSTN1 CYFIP1 HDAC11 ATP6V1E1 ARPC3 HP1BP3 MARCKSL1 DYNLT1 BTF3 MTG1 LMAN2L PANK2 CETN2 CCT4 HARS1 ALDH9A1 DIPK2B TTC1 TSC22D1 ATP6V0B ABHD4 EIF4A2 ADPGK MRPS35 RING1 PPM1G MYD88 COPA MAML1 SNRPB CCT5 CZIB SLC25A3 ZBED5 BRME1 PAF1 NACA GGA1 TBCB RGL1 APEX1
